Gene lists read by software from the paper's tables and supplementary files (Rummagene). Names were converted to human gene symbols, whatever the organism studied; row order is not kept.

Genes (10): CDKN1A, CTTN, GATA2, GNAS, H2AZ1, LAMB2, LMNA, PRKAR1A, RANGAP1, SRC
Column: main.nxml-Table_2-Name

Genes (116): ACAA1, ACSF2, ADARB1, ANO2, ARSF, ARVCF, ATF5, BCL7C, CACNA1C, CAVIN2, CC2D1A, CD6, CDK13, CDK5RAP2, CDK5RAP3, CDKN1A, CFB, CHRNE, CHST8, CLCN7, CNPY4, CPNE1, CRCP, CTTN, DHRS3, DOCK6, ECHDC2, ELK4, EMD, EML3, EPAS1, EPHB4, FTL, FXYD5, GATA2, GNAS, GPSM3, GRIK5, HFE, HGF, HSPG2, IL17RC, ITGB5, KCNH4, LAMB2, LGALS3, LMNA, LRAT, LRCH4, LTK, LZTS1, MAPKAPK2, MATN4, MED12, MICALL2, MLC1, MOCS1, MORN1, MT1E, MYO15B, N4BP2L1, NCLN, NFATC3, NKIRAS2, NOTCH2, NPEPL1, OGT, OPLAH, PCBP2, PELP1, PGAP3, PKLR, PKN1, PLD2, PLXND1, PNPLA2, PTP4A3, RAB31, RAPGEF3, RBCK1, RHBDF1, RING1, RLBP1, RNF167, RPLP0, RPS6KB2, SARDH, SCNN1A, SF3A2, SGSH, SIDT2, SIRT5, SMG6, SOCS3, SOX4, SPATA20, SRC, STAG3, TCF3, TGM1, TM4SF20, TMED1, TNPO2, TP53TG5, TRIM24, TULP3, TXN2, UNC119, WAS, WDTC1, YIF1B, ZBTB32, ZBTB7A, ZCCHC14, ZFAND3, ZNF335
Column: mmc1.docx-0-upregulation

Genes (38): ACSL3, ACTR3B, ADNP, AGFG1, AKAP11, B3GALNT1, CD200, CUL4B, CYRIB, DOCK3, DR1, EID1, EPB41L3, FRY, GABRB3, H2AZ1, KCTD12, KHDRBS1, LGALS8, NETO2, NPEPPS, OPCML, PDS5B, POLR1D, PPP1R12A, PRDX3, PRKAR1A, RANGAP1, SATB2, SERPINI1, SKP1, SNX3, SRD5A1, SSX2IP, SUCLA2, TM6SF1, VDAC2, ZC3H15
Column: mmc1.docx-0-downregulation

Paper: PMC11326958
